Gene lists read by software from the paper's tables and supplementary files (Rummagene). Names were converted to human gene symbols, whatever the organism studied; row order is not kept.

Genes (7): MCM5 MCM6 MCM7 MCM4 MCMBP MCM3 MCM2
Column: elife-77393-data1.xlsx-Figure_1a-Unnamed_1; elife-77393-data1.xlsx-Figure_2d-Unnamed_1
Caption: Underlying data for all graphs

Genes (6): MCM7 MCM6 MCM4 MCM3 MCM2 MCM5
Column: elife-77393-data1.xlsx-Figure_2c-Figure_2c_Band_intensities_of_MCM2_7_after_the_depletion_of_MCMBP
Caption: Underlying data for all graphs

Paper: PMC9018068
